Source: Rummagene, which extracts columns of genes from supplementary tables. Genes are given as human symbols even where the study used another organism, and not in the table's order.

Genes (5): COL6A1 COL6A2 COL6A3 COL6A5 COL6A6
Column: 12859_2022_4951_MOESM1_ESM.docx-1-Symbol; 12859_2022_4951_MOESM1_ESM.docx-3-Gene
Caption: and mRNA (RNAss) were collected from TCGA pan-cancer sets. We analyzed a total of **1**  Additional file 1. Supplementary tables

Paper: PMC9513866
